Paper: PMC8001320
Gene lists read by software from the paper's tables and supplementary files (Rummagene). Names were converted to human gene symbols, whatever the organism studied; row order is not kept.

Column: pharmaceutics-13-00330.pdf-0-Unnamed_0
Genes (10): PCK2, CSNK1A1, G6PC1, IGFBP1, CTNNB1, PRKAA1, FASN, AXIN1, ACAT2, ACACA
